Gene lists read by software from the paper's tables and supplementary files (Rummagene). Names were converted to human gene symbols, whatever the organism studied; row order is not kept.

Genes (9): MAPK8, DDIT3, CREB1, JAK2, RAF1, ATF4, EIF2AK3, TCEAL1, SOAT1
Column: fphar-14-1293295.nxml--Name_of_protein
Caption: The **3**  Results of molecular docking simulations between verapamil and advanced glycation end product (AGE) pathway proteins. ARG, arginine; ASN, asparagine; ASP, aspartic acid; ATF4, activating transcription factor 4; CHOP, CCAAT/enhancer binding protein homologous protein; CREB, cAMP response element-binding protein; DA, deoxyadenosine; ERK, extracellular signal-regulated kinase; GLN, glutamine; GLU, glutamic acid; JAK2, Janus kinase 2; JNK, c-Jun N-terminal kinase; LYS, lysine; mTOR, mechanistic target of rapamycin; NF-κB, nuclear factor-κB; p21, protein kinase 21; p38, protein kinase 38; PERK, protein kinase RNA-like endoplasmic reticulum kinase; PI3-K, phosphatidylinositol 3-kinase; PKB/Akt2, protein kinase B; RAF1, rapidly accelerated fibrosarcoma 1; RAGE, receptor for advanced glycation end products; RAS, RAS-related 2 protein; SER, serine; STAT, signal transducer and activator of transcriptionRAGESTATJAK2CREBATF4PERKp38ERKPI3-KPKB/Akt2JNKCHOPNF-κBp21RAF1RASmTOR

Paper: PMC10714945
